Paper: PMC6691335
Source: Rummagene, which extracts columns of genes from supplementary tables. Genes are given as human symbols even where the study used another organism, and not in the table's order.

Column: bty1021.nxml--Gene
Caption: paxillin (PXN) individually in their wild-type forms, and measuring the respective FD and lacunarity (**Table 2**)  The fractal values of ALK, BRAF, EGFR, ERBB2, KRAS, MET, NTRK1, PXN and ROS1 DNA walks obtained by using the box-counting mono-fractal analysis in the ImageJ plugin FracLacALKBRAFEGFRERBB2KRASMETNTRK1PXNROS1
Genes (9): ALK BRAF EGFR ERBB2 KRAS MET NTRK1 PXN ROS1
